Paper: PMC8870308
Source: Rummagene, which extracts columns of genes from supplementary tables. Genes are given as human symbols even where the study used another organism, and not in the table's order.

Column: cancers-14-01087.nxml--Gene
Caption: which n = 26 were upregulated and n = 12 downregulated in responders (see **Table 4**)  Specific differentially expressed proteins detected in non-responder patients relative to the responders’ group after the analysis of serum samples (method 1) by SWATH-MS. The fold change ratio (FCh) was calculated as the ratio of the geometric mean of the samples, corresponding to the calculation of the normal arithmetic ratio of the logarithmic transformation and inverse transformation regions (↓ denoted downregulation, ↑ denoted upregulation)CRPHTTIGLV4-60IGKV6D-21SAA1FCN2IGLV7-43LGALS3BPHPIGHV3-73C4BIGHV3-13PF4V1SERPIND1APCSAFMPPBPSERPINF1APOBSERPINA1LBPAZGP1ORM1APOEAPODCPN2IGHV3-74IGKV1-17PON1IGKV3-11IGLV5-45IGKV1-27TTRIGKV1-33IGHV1-18IL1RAP
Genes (53): FN1, PON1, AHSG, KNG1, ITIH2, APOM, C5, SERPINC1, APOB, CLU, A2M, SERPING1, HPR, APOA4, CD5L, TF, CFH, GSN, ALB, CFI, MRS2, APOH, AMBP, CFB, ITIH3, ITIH4, VTN, PGLYRP2, APOA1, CPN2, C4BPA, C1QC, HPX, APOE, C4B, APOD, PLG, RBP4, F2, C2, FCN3, HRG, C3, IGLL5, PROS1, C1QB, ITIH1, GC, SERPINA1, AFM, SERPINF2, CFHR1, APOC3

Column: cancers-14-01087.nxml--Gene_Name
Genes (24): AZGP1, PPBP, APOD, SERPINF1, SAA1, LBP, SERPINA1, FCN2, APOE, APCS, TTR, C4B, SERPIND1, HP, AFM, PON1, PF4V1, APOB, IL1RAP, LGALS3BP, HTT, ORM1, CRP, CPN2
